Paper: PMC4664539
Source: Rummagene, which extracts columns of genes from supplementary tables. Genes are given as human symbols even where the study used another organism, and not in the table's order.

Column: tacg-8-269.nxml--Gene_locus
Caption: alleles of the causative genes in patients diagnosed with MPS III are summarized in **Table 3**  Summary of mutation types found in the alleles of the causative genes of patients diagnosed with MPS IIIMissenseSGSHNAGLUHGSNATGNS
Genes (5): ARSG, GNS, HGSNAT, NAGLU, SGSH
